Paper: PMC3581155
Gene lists read by software from the paper's tables and supplementary files (Rummagene). Names were converted to human gene symbols, whatever the organism studied; row order is not kept.

Column: BMRI2013-458278.nxml--Gene_symbol
Caption: genes in the cells infected with the virulent strain (04–303), three were upregulated genes (**Table 3**)  Genes upregulated in PBMCs of M. bovis infected and control cellsANKRD17IL18TIPARPND**XISTNDMTPNGNB4RQCD1ANTXR2EHD4VCANYTHDC2
Genes (11): ANKRD17 ANTXR2 CNOT9 EHD4 GNB4 IL18 MTPN NDP TIPARP VCAN YTHDC2
